Paper: PMC11385238
Gene lists read by software from the paper's tables and supplementary files (Rummagene). Names were converted to human gene symbols, whatever the organism studied; row order is not kept.

Column: 41467_2024_52035_MOESM1_ESM.pdf-4-Atom
Genes (16): C12orf57, C2, C3, C4A, C5, C6, C7, C9, F2, F3, FOXRED1, HM13, HMX1, PLAC8, RLN2, SUPT20H

Column: 41467_2024_52035_MOESM1_ESM.pdf-6-C11
Genes (8): C2, C3, C4A, C5, C6, C7, PLAC8, SUPT20H
